Paper: PMC3859145
Source: Rummagene, which extracts columns of genes from supplementary tables. Genes are given as human symbols even where the study used another organism, and not in the table's order.

Column: v1.xml-Table_5-Gene
Genes (5): ABCC1 ABCC2 GSTT1 XRCC1 XRCC3
